Paper: PMC8421417 (part 1 of 3)
Source: Rummagene, which extracts columns of genes from supplementary tables. Genes are given as human symbols even where the study used another organism, and not in the table's order.

Column: 41467_2021_25624_MOESM4_ESM.xlsx-6_DARs_LNCaP-ENZ48_vs_LNCaP-Unnamed_7
Caption: with scATAC-seq to generate cluster visualizations of cell subpopulations with different chromatin-accessibility profiles (Fig. **1**)  Supplementary Data 1
Genes (1529): CPEB3, VSTM2A, ASPH, DAB2, FBXL7, SLC44A3, ABTB3, SLC45A3, PSD3, ESYT1, BAMBI, TMEM163, MNAT1, S100P, MATR3, CWC22, SMIM14, SPRY2, TG, GMNC, STT3B, PTPRG, HLA-A, FER, APRT, BTG1, PRELID1, ENTREP1, YTHDF3, MYO10, OXCT1, IL1R1, RPL14, DHFR, KCNE4, KCNIP4, EEF1A2, MKRN3, P2RY1, NAPG, MAB21L3, ARF6, SUPT20H, TTLL6, RNF130, TRHR, PDK4, NTMT1, KIAA0232, NR3C1, RNF32, CCNL1, ISX, FAM9B, NNMT, ARFGEF1, SLC7A13, CCDC198, IPMK, TBX4, TSHZ2, KLHL29, CXorf51B, FYB2, VEPH1, GALNT5, MTA3, XRCC3, ELOVL6, KDM6A, PBX1, ADCY10, NR4A2, STEAP1, SLC28A3, TBC1D10B, KCTD21, FAM53A, RRAS2, CDH7, PIK3R1, GSE1, DNAAF11, TUSC1, PTGFR, UBA6, LHFPL3, AQP4, SH3TC2, IRS2, IGF1R, ENPP4, CX3CR1, C16orf54, TXNDC16, HPGDS, NPM3, ZMAT3, SLC25A37, TMEM158, TFRC, BATF, RPS8, SEC11C, AKR1A1, SOX13, TSKU, FST, LRRC7, TRIM52, COG6, SAMD13, SIGLEC15, ZCCHC13, C2CD3, PDE9A, TENM3, NKX6-1, SLITRK5, COL23A1, BUB3, ZBTB16, CNTLN, CLDN12, IGSF1, OTULINL, KLF4, CRIM1, ETV1, CLNK, F5, INO80C, MTA1, F9, CHD7, NRP1, HOPX, THRAP3, EXOC4, FMN1, MCTP1, GPC5, HPSE2, TMTC1, ARL4A, ISOC1, SLC14A2, TRIB3, PPARGC1B, ACTR8, SRPX2, PLCB4, STEAP2, MPDZ, AKAP7, EBF1, NLRC3, IFNA2, SRRM5, PC, CFAP20, SLC22A5, COL2A1, SLC10A6, EBF2, SLC49A3, CATSPERB, CSMD1, PACS1, ZPLD1, RNF4, KIF16B, NRDC, TRMT44, SLC25A33, SLC3A2, CRAMP1, SMAD6, GADD45G, SMPD3, MTHFD1L, GULP1, NMBR, PER2, GREB1, SCFD2, FDFT1, LRP12, UBA2, PTS, NXPH2, EPB41L4A, PABPC5, ZNF704, VMP1, ELMO2, AGR3, TMTC3, HDAC1, CSNK1G2, ZNF33B, KYAT1, METTL15, ERC2, SKAP2, PRKD1, WNT11, HNRNPF, LIN54, ATG16L1, CDK14, RND3, ADRA2A, DYNC1I1, MCUB, RTP4, CALCOCO1, SLC4A3, TENM4, PPARGC1A, TBCE, ICE1, FOXO3, RSPO3, SCARB2, CSGALNACT1, SLC24A2, FKBP5, PRAG1, ADAM30, FAM174B, PSORS1C1, DIDO1, ESRRG, RTN4RL1, MYRFL, LAMB4, ANKRD33B, KLF13, ZFTRAF1, KCNAB1, GXYLT1, SLC36A4, MMP16, GCLC, CCDC192, PPARA, POU2AF2, ALPK3, CYRIB, PDLIM5, DHX35, HAS2, CPNE8, AZGP1, WWC1, BICD1, DIAPH2, DLGAP2, STK4, PDE4D, CDC42EP3, SLC60A1, TET1, POU5F1B, AK2, RBM20, ST3GAL1, PAG1, NUP93, LPAR3, SCUBE2, AMD1, HGF, IYD, MBNL1, EDA, SLC35F2, SERP1, BASP1, C1orf105, MEGF10, CDHR3, NR2F1, ATP6V0D2, GARNL3, LRBA, GCC1, LAMA1, TNFSF10, GOLIM4, CCDC149, TECPR1, SNX30, NUP210, DNAJB2, PRUNE2, KCNMA1, IGFBP3, SPSB1, NIPA2, POU2AF3, IMP3, CBR3, TTLL7, MAGOHB, MAPK10, RPS4Y2, LPAR6, KCNH1, SERINC5, GOT2, CEP120, LRIG3, PCF11, HK1, SLC7A1, UBE2E3, PTPRM, C1orf87, PABPC4, TESC, TXNL1, ACACA, BCL9, SLC9C1, FAM241B, PRCC, HPSE, EID2, NUP35, EPHA5, PLXNA4, TUBD1, EIF3H, FEM1C, PACSIN3, SREBF1, SLC25A10, HERC3, STXBP5L, STX18, OLA1, HERC2, CARMIL1, ODC1, PPA2, KIAA0825, NFE2L3, WWC3, DPT, UBE2G2, RGMB, PTN, MACF1, RETREG1, ANKRD17, MKNK2, NEK9, NRG3, CDH26, SHROOM3, NFATC2, CHMP4B, PACRG, MSH3, HIPK2, C8orf34, ATP6V0A2, SLC10A7, TSPAN8, IRF7, CFDP1, SPDEF, TMEM121, MAP4K4, CCDC93, DNAJB9, DGLUCY, MPEG1, ZBTB7C, KRTAP22-2, PDIA4, SHCBP1L, PCDH9, ZC3H12A, NUPR1, TMEM79, RNF103-CHMP3, UBE2R2, KCND3, USP9Y, CCBE1, FIGN, CRADD, FOXG1, NRSN2, SERPINB2, TRPS1, PARP15, SREBF2, RIPK2, CDH10, RPP30, BLTP1, GABBR2, GRM7, GCLM, RPS6KC1, PGRMC2, FHDC1, MACO1, FAT3, CBLN2, NME7, RAB40C, ARHGAP10, SPAG6, ELAPOR2, CDK2AP2, USP22, MRGBP, DNAH5, KLHL2, FRMPD1, GFI1, IMPG1, TNRC6B, NEDD4L, LOXL4, ABCC4, EGLN3, ATP9B, KCNH7, MME, GRK7, OXSM, INTS7, NSD2, MASP1, CREG1, SLC44A4, CRPPA, GATA2, CEACAM16, TMEM117, USP3, OPRK1, TMC6, ZDHHC19, CATSPER3, TGM3, ZNF467, PCDH10, EPHX1, MRPL30, PLEKHM3, HLF, TPM1, TMEM134, KCNK13, MOXD1, SPATA31D4, TULP4, AACS, TET2, ARF1, CNTN4, MYORG, TCERG1, B3GALT5, EYA3, RGPD3, ID2, GRIN1, PARN, MGRN1, ASPHD2, SPON2, ADGRL4, HSD17B6, TRPM3, CXXC4, LAMA2, EEFSEC, ROBO1, KCNU1, EPB41L4B, ADAMTS9, UTRN, CNOT10, GRIK4, IMPA2, LRRC8B, NOL9, ABHD17C, MIS18BP1, DHRS2, CLXN, ARHGEF26, VILL, ADH1C, CEPT1, NFKBIZ, UBE3C, ZBTB10, RYK, CTNNA1, GDAP1, SRSF8, TTC39B, BCAP29, PPIF, PHACTR2, CDY1, VARS2, BRMS1L, RIN2, KRTAP9-2, CCDC74A, LRRC36, YPEL1, DAB2IP, RPL27A, CAPN14, ZCCHC9, CHD1, CHST9, USP7, TRIT1, PDE10A, MCCC2, GOLPH3L, MTHFD1, FRRS1, CD99, UBE4B, CTBP2, NIBAN1, EIF4A3, CBLB, NOL10, CCDC54, GATM, MAP7D1, OR5K1, KIAA1191, RIOK2, NAF1, PNPLA7, MAT2B, LCP1, OPA1, CCDC141, TRIQK, RHOBTB1, ARHGAP6, CNIH3, ZNF385B, LCTL, RPS16, CADM1, JAKMIP2, GRAMD2A, EMP2, CCDC40, MX1, GOLM1, YIPF5, WDR70, KAT6A, CCNH, FBXO38, SLC24A5, GRB10, ACTR3, BLK, SLC16A14, NT5DC1, TLE3, ASAH1, LIMCH1, DCDC1, DIMT1, TTC33, GNPTAB, RFC3, RD3, TACC2, TYW1, AKT2, CDV3, CCNF, HCFC1R1, CLDN7, NDUFAF6, SCRT2, COL4A1, NUAK1, JMJD4, ST6GALNAC5, MRPS28, FMO4, ADAMTS18, CPVL, EEPD1, PRR5, PPP1R3C, ITGA9, TES, SPCS2, CD44, NUFIP1, ZRANB3, UST, GPATCH4, KDM4B, ANKH, NDUFB4, DUSP21, CDC37, COMMD10, STXBP5, LYN, PRKCH, GSTK1, SLC11A1, IQGAP2, MIDEAS, IFTAP, ARHGAP20, SESN1, UBE2D3, ROM1, GRXCR1, OGA, TMEM250, ZFAT, PRR5L, SLC39A6, RPLP1, RAB30, PLA2G4A, TLN2, ALDH1A3, CYB5B, RRM2B, VWF, CHST11, KCND2, POM121L12, ANK3, CDK19, SUGCT, NUCB1, CEP128, ZBTB7A, ADAMTSL1, EXPH5, TRHDE, PCDH1, QSER1, ZNF697, SPATS2L, ACY1, MCPH1, KLF7, NTNG2, BNIP3, LPP, SLC19A2, CSMD3, TMEM45B, HYPK, LRRC4C, TBC1D8, HSD11B1, ATXN10, MKLN1, RTRAF, COX18, WWOX, EPSTI1, PALM2AKAP2, DPYD, HSPA1B, IRF9, MXD3, ARFGEF3, TAMM41, SLC7A11, ARG1, KAZN, CPEB2, TGFB2, KHDRBS2, PTPRF, JADE1, WSB2, NT5C1B, CLSTN2, NUCKS1, EHMT1, DDAH1, ACP6, ITGA1, LIN7C, ZNF519, GNA12, MAP3K7CL, KBTBD8, TMEM245, ANKRD28, ARRDC3, ANKRD50, FBXL5, ASB4, TLL1, SCEL, ARHGAP42, PACSIN2, SLC9A5, THSD7A, UAP1, DISP1, ATAD2, SLCO4A1, VWA3B, WWC2, NVL, SCRG1, DKK1, LACTB, COBL, ARHGAP26, SPOCK1, ATP6V0E1, FGF18, ATF7IP, ATG5, AKR1D1, ALDH1A2, DDC, ROR1, RNF145, ZDHHC17, PHGR1, NHSL1, EIF3I, HOXA10, STRBP, TMEM229A, MACROH2A1, ADARB1, UNC5C, NUDT9, OR9A2, RPS11, UBAP1, MRPS18A, CDC23, RANBP10, COG5, PAPPA2, HOMER1, SLC7A2, GRIA3, TBX15, NYAP2, MEGF6, ANXA1, SMIM12, PDZRN3, STXBP6, FOLH1, ARID5B, WASL, DPY19L1, RBPMS, ZNF618, PRR15L, PRKCD, PSMB7, BCAS3, SRPK2, GSTO2, ZNF217, SPIRE1, MAGI1, FZD8, SNRNP40, SLC10A2, LEPR, UHRF2, MZT2A, TNFAIP8, PMAIP1, KIRREL3, KCNMB2, THSD7B, ZSWIM6, PLD5, DLGAP1, CHD6, PNKD, SULT1E1, RELN, BEGAIN, CLSTN1, TNFRSF12A, ACAA2, APLN, GJA1, SPART, MRPL1, HNRNPK, RAB28, G3BP1, TMC3, TRIM2, PIK3C3, SPMIP3, PPP6R3, CTTN, SLC6A8, DGKG, PRLR, USP46, UBE2V2, PAPPA, SLC36A1, RBPJ, ATP1A4, LRMDA, RORB, MYO6, ABHD2, SF3B2, OTOGL, EGFR, ELL2, HEMK1, HDAC5, TNS3, ARID1A, LHX9, CDH2, PXYLP1, ATP11B, GDPGP1, GHR, LSM3, SLC24A3, GPAT4, GALNTL6, CCDC200, IP6K3, LAMC1, CACNA1E, NRF1, CADM2, PATJ, PLEKHA3, VPS13D, ATP1A2, AFF3, MRPS27, FAM110B, TNKS2, ARMC9, ACSBG1, CCDC85C, ARHGEF37, TACR1, SLC16A10, CHKA, EIF2AK1, ZFP42, COL11A1, GRIK2, SASH1, WDR24, CARNS1, NTNG1, RPS12, N4BP3, TBC1D30, IDH2, VPS33B, TNFRSF10B, GALNT8, TAF1A, PHB2, PPP1R12A, CAAP1, IRX5, CRTC1, EFNA5, EFCAB12, CAMTA1, SSH2, FSTL4, CWF19L2, PLCXD1, CCDC179, CNBD1, FECH, TP53, RPL24, IGFBP7, IREB2, ACHE, UGT2B4, RPL32, TVP23C-CDRT4, ALG3, OVGP1, ABCC1, DHCR24, STIM2, PARP8, KLK15, TBC1D9, CDH12, UCHL5, HS3ST3B1, LY75, KDM4C, JAG2, NCEH1, HDAC4, MBP, OPCML, GMDS, DNAAF9, FBXW8, IRAK1BP1, PEX10, HINT1, AMOT, STXBP4, VXN, GABRG3, ADAM2, LIPG, PTDSS1, HES1, PRMT2IP, PTK2B, EPHA6, DUSP10, ALPK1, MOGAT1, GATA3, HTR1B, MB, ABCC5, IFNA5, UBE2E2, WDFY2, UBE2N, NDUFAF2, CRTC3, MIDN, ATP8B2, NOL11, PPFIA2, TOP1, ZWINT, FNDC3B, ERCC6, FSCB, NUP98, TEX36, EVA1A, ZHX2, PARM1, MANEA, PHLPP2, GOLGA6L6, URB2, PPP6R1, SUCLG2, JCAD, CMIP, ANKHD1-EIF4EBP3, SIK3, PI15, SOX6, GRIN3A, ATXN7L1, QKI, RPS24, SEC31A, NCAM2, NFIC, DOCK9, KANK1, KIF3C, MYC, NSD3, ALK, HDLBP, CTNNA3, AKAP17A, SLC2A10, UTS2B, RGS18, CTNNBL1, BEX4, MREG, DPP6, IFFO1, ASCL5, CLMP, CTNNA2, CIMIP2A, CDK18, RYR2, ROR2, SLC34A2, GTF3A, MICALL1, ABLIM3, FHIT, ACOXL, MGST1, GNAO1, MTHFS, POLG, CD68, ATAD2B, BICC1, ST6GALNAC3, PLEKHA8, TNFSF11, GFM1, GADD45A, IGF1, ARF3, SPAG16, ALG8, ZC3H7B, RFX3, NEDD1, ADAMTS5, CCDC148, PHF14, VKORC1, DPP10, FERD3L, ZNF92, ALCAM, CDC16, EFNA3, CTNND2, CTDSP1, PHF12, CFHR5, WIPF1, AFG2A, RAD54B, THRB, DDR2, CDH18, CAV2, RAB3B, KLK2, CIPC, MFHAS1, TLE4, NAV2, GBE1, SLC38A2, RAB11FIP3, SAT1, PTPRC, RSBN1L, DHODH, TBX3, CXCL13, LRRC56, CLDN11, ZMIZ1, KIF2A, NUDT10, ZBTB44, LONRF1, PAPSS1, FAM174C, USP36, KIAA1217, SQSTM1, PREX2, PHKA1, DNAL1, ETV7, CDH11, LRRK1, ZSCAN23, RNF157, TMCC3, EEIG1, CFTR, MID1, GOLGA6L2, KRT80, LYZL4, GLI3, LHX2, MFAP3, TRPV5, HECTD4, DALRD3, TUBA3C, KLHL25, BABAM2, SKI, OAT, PEDS1, NT5C1A, SORBS2, BCL7C, ETFA, LMBRD1, TLK1, NRXN3, PLEKHA6, PARD3, TBC1D19, USH2A, RNF187, HDAC8, PHAF1, NCK2, KNSTRN, NUBP2, DNAH8, GARRE1, BCHE, MID1IP1, UBE4A, HAAO, RYBP, SPATS1, STEAP4, B3GAT1, RBM45, FSCN1, FNIP2, HAT1, PTGS1, CCDC158, ANKRD46, PTPRJ, RMI1, APBB2, ASRGL1, RABGAP1, MEGF9, SPTSSB, DPP4, TM2D1, TGFBR3, KCNN2, HNRNPC, DLG2, TRIM25, WNK2, TBC1D2, SLC43A1, DOCK8, IQGAP3, CHRNA2, FOXA2, FAM107B, MYB, GNG12, BMPR1B, AHI1, ETS1, BRINP3, POLR2B, MEIOSIN, MAP6, ALS2CL, DENND2B, EDN2, BLVRB, ENDOD1, NKX3-1, VLDLR, NEMP2, CRISPLD2, EPN2, GPT2, SLC17A6, PRKAR2B, SLX4IP, MERTK, IQGAP1, SEL1L3, FREM3, ADGRL2, TGFBR1, PPFIBP2, ADTRP, CLU, FRMD5, CCDC25, ELOVL5, RLBP1, KIF5C, RIMS2, GALNTL5, RHBDD1, TRAK1, SC5D, AGGF1, CDHR2, SYK, CLDN10, WNT7B, ALDH16A1, KRT86, HMGXB4, AGBL1, NALF1, LRP1B, NLGN1, CDH9, MTERF1, PCNX1, ANKRD29, NAALADL2, ZP1, MCTP2, STIM1, MAT2A, GFOD2, HDAC9, SORCS2, KCMF1, MYRIP, BRIX1, CASZ1, GRIN2B, ANO3, CD47, MBL2, NTHL1, ARRDC1, SLC22A4, ADGRV1, ZFHX4, AMIGO2, KDM5B, RORA, RAPGEF4, FTO, YTHDF1, PM20D1, SCYL3, TK2, MACROD2, FAT1, FHIP2A, PLCH1, ACKR3, ELMO1, IMMP2L, SIGIRR, KAT2B, TOMM20, SLC25A36, TBL1XR1, LRIG1, SERGEF, REXO2, KBTBD11, HSD17B4, GDPD1, FNBP1L, KHDRBS3, RARB, TAFA1, PTH2R, EXOC6, LRRC69, KIAA0930, INPP4B, SMARCA1, ELP5, NDRG1, NR3C2, NOD1, FASLG, SNCA, SLC35F4, CFAP58, LRRFIP2, NEURL1, ELP3, GCSAM, RWDD3, MPRIP, FGGY, RBM25, VAV3, LDAH, SMOC2, CEP295NL, CENPW, TRPM1, SLC52A3, SAMD7, COPZ1, SLC1A5, AADAT, ETS2, ARHGAP39, PEMT, TTC9C, KDM2A, CFAP221, SPINK5, PLCB1, PLAA, CDC14A, MLPH, PKP1, NFIB, SNX25, SPMIP2, ZNF621, SH3BP2, KLHL6, DOCK5, STARD7, TPD52, LXN, AMY1C, RARA, PCDH15, PIP4K2A, RBFOX1, NR2F2, NUFIP2, MAFG, BACE2, STK39, DBN1, TBC1D14, C12orf42, KLK3, CD1D, KCNK18, GPR158, AMOTL1, TMEM259, C5orf46, SLITRK1, GNAQ, WDR75, USP14, SLC9A3, INTS3, ADAMTS3, MSL1, USF3, CETN3, PLCXD3, ST7, EDEM1, SOAT1, EFNB2, ALPK2, PITX2, SLCO2A1, CACNA1C, BNIP2, GPR37, LANCL2, LRFN2, FOXO1, KIF20B, SLC35F1, VCF1, CFAP418, CITED2, BTG2, ICA1, EPPK1, ABCC8, ANO4, ELOVL7, MEX3B, ID4, AP1S3, MAPK6, RGSL1, XYLT1, ACSL1, NUAK2, ACOX3, OLFML2B, NAMPT, RFTN2, ARHGEF28, FOXN3, MAP1LC3B2, SLC45A1, PRICKLE2, EIF4G3, FOXP1, CCDC47, FBXO42, ATP6V0D1, ATR, CEP192, ZBTB24, UNC45A, SMIM30, SETDB2, VPS13C, CDIN1, CYP1B1, DIPK2A, ACVR2A, SERPINE3, RABGEF1, RANBP3L, SOX11, RASSF3, CDKAL1, ELF3, PTMS, INVS, GALNT10, ROBO2, JAZF1, LRRTM4, MLLT11, MGLL, PRDM9, MMP20, CAMP, FCN1, NSUN7, DAOA, MYCBP2, IKZF2, AHDC1, TMEM116, PKD2, TCTN2, MED13L, MBOAT2, DMXL2, PXDN, TTC39C, C18orf54, NR1D2, RFPL4B, RBP1, UNC5D, TYRP1, LNPEP, QRSL1, DYM, DNAJC17, C7, PRICKLE1, AP1AR, LIMD1, NSUN3, RETSAT, TMEM154, CD46, ABCC12, PFKFB3, EPN1, GLRX3, SLC1A2, ARSA, FLRT2, MAGI2, CTXN3, SLC30A5, UBR2, LTBR, RGS3, LRRC1, HSPA8, MAN1A1, DOK5, IGFBP2, C1orf21, PRPS1, MRPL39, TMOD3, FABP5, TANC1, PPP1R9B, SLC13A1, C10orf90, GPR137B, SELENOP, ZNF592, HS6ST2, CNTN3, FRMD8, ISL1, PLD1, ADD3, IFRD1, SERINC2, ILRUN, KIF15, ZFHX3, FBN1, ROBO3, GHRHR, GRHL2, TMTC2, RPL37A, EHF, C1orf116, HNRNPM

Column: 41467_2021_25624_MOESM5_ESM.xlsx-1_scRNA-seq_cluster_DEGs-Unnamed_1
Caption: clusters (Fig. 3b) defined by sets of marker differentially expressed genes (DEGs; Supplementary Data **2**)  Supplementary Data 2
Genes (809): LGALS1, BAMBI, CCSAP, TPX2, PDK1, KLHL35, SCLT1, TMEM107, MED7, RAMP1, RAD21, MYBL2, PPFIA2, UBE2T, SNRPD1, RBM8A, TRIB3, ATP6V1G1, EFNA3, HLA-A, CAMK2N1, ZKSCAN1, DCTN3, SSRP1, ZMYM1, SFPQ, EMC9, STEAP2, CCT5, KMT5A, FBXL17, REEP4, MICOS10, ATP11A, FXYD3, JUND, AK4, CHPT1, GRB10, PDIA6, FIGNL1, PEG3, EPHX1, DSEL, HMG20B, MDK, EIF4A2, LMNB1, HNRNPH3, ITM2B, EXOSC8, MAB21L4, TMSB4X, TPR, PPP1R16A, GHITM, GTF2H2, MIS18A, SQSTM1, CITED2, DDX39A, RPL7, SIVA1, ANP32B, ATP5F1B, UGT2B11, RTKN2, POLD3, PLK1, CIT, EIF4EBP1, SDSL, SPAG5, CARHSP1, CMC2, COX5A, CALR, TXNDC12, MB, RASSF3, TUBB, ARRDC3, LYPLAL1, MARCKS, EIF1, TUBA1B, BTG3, SRP9, PARPBP, DIAPH3, CEP57, AURKB, SMTN, H1-2, CEP70, HINT2, GUK1, CENPM, COA3, TROAP, CSE1L, DDOST, CDC25B, SUPT16H, CALD1, GAS2L3, CTCF, PPP3CA, MNS1, CNIH4, EBP, NCAM2, CBX1, SLC6A8, HES4, TUBA1A, C1orf122, ABRACL, PRPSAP1, CDKN3, HJURP, BUB1B, THRAP3, UTRN, DENND1B, ANLN, OIP5, NCAPD2, GTF3C6, NAALADL2, CDK4, BRD8, CBX3, RRM2, CLSPN, RPS3, DCP2, ABHD2, BLVRB, UNG, SCD, PSMC3, PARK7, TRPM4, IRF2BP2, TMEM106C, NOP10, ADD3, GOLIM4, NFIB, PIK3R3, NDC80, MELK, CHAF1A, DDIT4, DSN1, CENPW, MT1G, CENPX, MIF, CDC27, SNRPG, MRPL41, MAL2, TARS1, ZBTB43, DARS1, PITX1, DNAJC3, TIMM17A, SEPHS2, MORF4L1, SRSF3, CCNB2, MCM4, H1-4, ZYX, FANCI, VEGFA, LSM3, GNAI1, RPS25, SLC3A2, HNRNPC, SELENBP1, NASP, HSPD1, GGCT, FDPS, ATP2B1, H2AX, BNIP3L, STEAP1, MTHFD2, RTN4, ASPM, SCP2, CDCA2, MKI67, H1-5, XRCC2, RBBP4, PIAS2, NR2F1, CCDC14, DEPDC1B, MCM5, KIF4A, SORD, SAP30, TUBA4A, MAOA, UACA, DESI2, TSC22D3, TTF2, MRPS35, H1-0, KIF2C, S100A11, GFPT1, DNPH1, TMEM205, CKB, TCEA1, LIMCH1, MMP16, RPS3A, ALDOC, LAMA3, COMTD1, ARHGEF39, SEL1L, MEA1, TMEM123, STMN1, ADGRV1, RDM1, CCT8, ASNS, SPDL1, PRIM1, CLDN7, CCDC34, BUB1, DYNLL1, ARF4, VDAC3, S100P, EPRS1, CSTB, CCNA2, HES6, LRRCC1, TMED3, SLC7A11, GMNN, DTL, VIM, CDCA8, MAP1LC3B, LRRN1, TMEM141, EGFR, IGFBP5, FOLH1, SYNE2, ME1, C9orf40, SOX4, RPS13, G2E3, TIMELESS, KPNA2, PCM1, LAMP2, HNRNPM, RPS28, H3-3B, KIF20A, CFAP69, KNL1, RANBP1, ACLY, DCTPP1, MYDGF, ANAPC11, ZWINT, AMD1, WEE1, IDH2, ENC1, MRPL57, USP1, ENO1, MRPL17, RDH11, SLTM, CENPL, GNL3, H2AZ2, CDKN2D, ANP32E, SEC61B, SKA2, PGAM1, TXNRD1, CDCA5, PLEKHA5, NUF2, GOT1, MID1, SGO2, ST3GAL1, BTG1, SEC11C, SNRPB, MRPL20, PSIP1, NCAPD3, TMSB10, PKMYT1, NRP1, EZH2, ECT2, H2AZ1, UQCC2, ATP6V0E1, CDC25C, PTMA, TM7SF2, GULP1, AP1S1, HNRNPK, UBALD2, ASF1B, LSM5, TIMM10, KIF15, PPP2R2A, SLC4A4, H2AC25, GCLM, BROX, ARFGEF3, TOP2A, SMC4, ATXN7L3B, RAD51C, NCAPG2, HSP90AA1, MGST1, PDIA4, RBBP8, NIPSNAP3A, SEMA3C, SRSF2, TOPBP1, STIL, TMEM14A, TUBG1, MSH6, SMC2, ARL1, RPL7A, KRT10, PCK2, MYL6, NCAPG, PIF1, MCM6, CRELD2, YWHAH, KNSTRN, ATAD2, CHCHD10, HSPA5, CHEK1, SAC3D1, KIF11, BUB3, ASS1, DEPDC1, GPI, DNMT1, C2orf69, JPT1, HNRNPR, CENPK, TYMS, RPL23A, HLTF, FADS2, PSMC3IP, ARFGEF1, CACYBP, CDKN1B, CTNNA1, HMGN2, PGP, RFC5, NSD2, ZDHHC12, CALM2, ACAT2, DTYMK, MIS18BP1, RBCK1, BLOC1S6, CENPE, INSIG2, ZNF503, MT2A, CCPG1, POC1A, CENPF, IARS2, DHFR, PRAC1, MANF, KIFC1, PKIB, SMC3, NOLC1, TCF19, FOXM1, SCCPDH, ALYREF, KIAA0586, TXNIP, DNAJA1, TUBB4B, CALM3, APRT, ARPC5, LUZP2, PTMS, RPLP2, SHCBP1, OCLN, ZFP36L1, FADS1, VKORC1, FBXO5, KIF22, DYNC2I2, DDC, DSP, CENPA, GSTA4, FEN1, FASN, H2AJ, RACGAP1, ARLN, CBLN2, PRDX5, MKNK2, RHNO1, GSTA1, TAX1BP1, NUP93, LMO4, MPHOSPH6, NFATC2IP, ITGB3BP, CDT1, ERO1A, HSPA8, HMGB2, BEX2, HP1BP3, CCNF, RPA2, MXI1, CKAP2, HMMR, VGLL4, UBC, LSM8, ADGRG6, PPM1G, LDHA, SNRPN, C21orf58, AGTRAP, RNF26, EFNA1, NQO1, ANKZF1, FTL, TACC3, COMMD4, VAV3, PA2G4, PPIB, ENAH, RAD51AP1, NMU, RPS24, TUBA1C, HIRIP3, LAMTOR5, PIMREG, BARD1, HMGCS2, H4C3, BRCA2, PLOD1, TCOF1, MND1, CKS1B, GAPDH, RPL41, MYO6, EIF5, ANKRD29, POLQ, VPS29, MPC2, SGO1, IFITM3, IRF6, RTN3, ORC6, NDRG1, ISOC2, SLBP, MAP1B, NEDD4L, CDC45, MRPL51, PDIA3, DEGS1, TPI1, TRIR, ETV1, DBF4, PCNA, TOX3, BIRC5, FAM111B, TGIF1, LCP1, LRR1, GLO1, IGFBP2, BNIP3, BRI3BP, ATP5IF1, DEK, RFC1, PURA, SUZ12, SAPCD2, PSAT1, LTN1, RMI1, MCM3, EIF1B, MYEF2, DSC2, PLCB4, HPN, SSR1, CREB3L4, ODC1, HOXA10, HMGB3, CHCHD2, HLA-B, ARFGAP3, TSPAN8, DLGAP5, GINS2, LRBA, FBXO9, CEP55, SMIM14, PGK1, PHGDH, TMEM59, JUN, RAN, GPX4, NARS1, BCL2L12, ASPH, H2AC20, PBK, CPNE3, CENPH, NUCB2, SMC1A, TMEM144, CDCA7, NUCKS1, PCLAF, HMGB1, CDCA4, NCAPH, HELLS, ATAD5, CIP2A, NUDT1, CEBPG, LSM4, AR, SEPTIN7, NUSAP1, CEBPB, LSM2, MIA3, CCDC18, PTGES3, RSRC1, HADH, P4HA1, PLAAT3, KRT18, COX7A2, DNAJC9, CKAP5, HNRNPD, SLC16A1, GASK1B, MT1F, FANCD2, ANK3, ATP1B1, CLGN, KLK4, RFC2, RHEB, TPD52L1, VTA1, IDI1, SRSF10, AIG1, ARG2, FUS, HAT1, CKAP2L, PSRC1, GTSE1, KIF23, PARP2, INCENP, HNRNPA3, ARL6IP1, MCM10, CDC6, RDH10, MGME1, PFKP, ZNF714, PLOD2, UBE2S, MAT2A, PRUNE2, ARHGAP29, ADRA2A, DUT, CCND1, HSP90AB1, H1-10, UAP1, E2F1, PKM, MT-ND1, GSPT1, SDF2L1, EHF, CCNB1, TSC22D1, MARCKSL1, DDIT3, NAP1L1, SPC25, HDGF, P4HB, GPSM2, XBP1, TMED10, KIF18A, PRKDC, CCNI, HSP90B1, WDHD1, KLK2, BRCA1, CDK1, UGT2B15, GINS1, ARL6IP5, SPON2, MLEC, SYT4, HSPA9, RMI2, KTN1, CENPU, ATG3, MT1X, TFF3, SLC22A3, PTTG1, CBX5, RAP2B, NDUFB4, SRSF7, KIF20B, LBR, COQ2, HERPUD1, REXO2, BDP1, ARHGAP11A, ENSA, FAM111A, GGH, RLN1, MAD2L1, H3-3A, CDCA3, TK1, KIAA2013, SEC61G, MME, TTK, PRR11, BZW1, SLC30A4, EGLN1, EMP2, LDHB, MT-CO1, NETO1, ARHGAP21, MAPK6, COX20, KLK3, WSB1, RPL34, DCAF7, RAD23A, XRCC5, RANGAP1, RAB13, PGM1, FAM177A1, SAT1, NOP56, ATF4, TMED2, SACK1D, PLGRKT, AURKA, FAM162A, AARS1, CENPN, RBBP7, RNF187, RPA3, SESN3, NUDCD2, YEATS4, CD24, RFC4, METRN, CKLF, KIF14, HMGN1, CDK5RAP2, DBI, NEK2, GATA2, CKS2, SPC24, HNRNPA2B1, MXD3, MT-CO3, RPL4, VRK1, GCHFR, MESP1, TMPO, MRPL55, WNT5A, PLA2G2A, ESCO2, CIB1, MCM7, HMOX1, AIDA, ILF2, FTH1, CEP78, RRM1, GDF15, PRC1, NUPR1, INSIG1, SASS6, UBE2C, CDC20, PAGE1, PRAC2, IER5L

Column: 41467_2021_25624_MOESM5_ESM.xlsx-2_DEGs_LNCaP-ENZ48_vs_LNCaP-Unnamed_1
Caption: clusters (Fig. 3b) defined by sets of marker differentially expressed genes (DEGs; Supplementary Data **2**)  Supplementary Data 2
Genes (93): TM7SF2, SELENBP1, SLC45A3, TUBA1B, GRB10, ATP5IF1, PRDX1, H1-0, KLK4, CEBPB, NUCB2, MIF, TAF1D, PSME2, OSBPL8, BTG1, NDUFB4, SPON2, KPNA2, STK39, AADAT, GPR158, ETV1, NDUFS5, CAMK2N1, ATP1B1, SLC25A33, TXN, PRR7, KLK2, PRAC1, ADGRG6, KCNN2, HSP90AA1, SPDEF, GNG5, LRBA, ARHGEF26, CDK1, MYCBP2, HEBP2, MAT2A, TXNIP, PEG3, TMPRSS2, TFPI, FTH1, DDC, ZBTB16, H4C3, DSEL, UAP1, METRN, NKX3-1, HES6, SLC25A37, MRPL36, PLPP5, ATOX1, PRUNE2, MME, MYL6, MT-ND3, MYC, ABHD2, KLK3, ERGIC1, MT-ND2, ENDOD1, DSC2, MPC2, SORD, ANKH, SLC39A6, RASSF3, DEGS1, KIF5B, UBE2C, OAZ1, FOLH1, AIDA, LPAR3, GGCT, REXO2, PTGFR, ARFGEF3, TAOK3, COX7B, MYO6, GDF15, EBPL, TUBB, MAPK6

Column: 41467_2021_25624_MOESM5_ESM.xlsx-3_DEGs_RES-A_vs_LNCaP-Unnamed_1
Caption: clusters (Fig. 3b) defined by sets of marker differentially expressed genes (DEGs; Supplementary Data **2**)  Supplementary Data 2
Genes (707): PEPD, KLHL35, FUOM, PSME2, DCPH1, GNPTAB, RDH11, POMP, NUDCD2, ATOX1, CKB, ASPH, NUDT2, CD9, ZBTB43, SPDEF, MKNK2, RPL34, DUT, AHSA1, BZW1, THYN1, PDIA3, PLEKHA5, MTLN, UQCR10, ANKRD29, H1-10, RPL22, LMAN1, DEF8, NUP93, NCAM2, SRM, GAPDH, BEX2, GALNT7, NAA10, SNRPE, SELENBP1, NINJ1, RPS6, TPM1, ATOSA, RPS4Y1, SLFN5, ATP5IF1, SNRNP40, CCPG1, DGKH, GULP1, ARHGAP6, RPL27A, LBR, STRAP, GPR158, PRAC1, PURA, TUBA1C, MGAT4B, PAICS, TBL1XR1, HMMR, TXNDC17, RPL23A, UFM1, PTGFR, EBPL, ABCC4, CTXN1, RSL24D1, CFL1, KLK4, FIBP, PHF20, ARPC4, CSKMT, TAGLN2, GFUS, PPIA, UQCRH, HSD17B12, IRX4, MAOA, GNL3, ATP5MC3, POP5, SEC61B, HES4, RB1CC1, MMP24OS, GAMT, TUBA4A, PPA1, TAX1BP1, CKLF, MAPK6, BUB1B, ID3, H2AJ, UBE2S, VIM, RAB4A, HMGN5, PPP3CA, EIF5A, HNRNPM, PCNA, NICOL1, SLC1A5, DYNC2I2, SLC39A6, RPL13, NEDD8, MBP, PRR13, PPP1R16A, KIF22, PFN1, MYCBP2, PPIB, TSC22D3, RPS16, CALU, MRPL15, CHMP5, PGK1, CAST, PSMA5, GSTA1, NDUFAB1, ATP6V1F, TK1, MARCKS, NR2F1, DHPS, FASN, PEBP1, ARHGEF26, AADAT, NHERF1, MT-CO1, NDUFA9, TARS1, PCK2, YWHAB, HAX1, EIF3F, MARCKSL1, CTBS, SPON2, TOB1, TMSB10, RNF187, PTMA, ZFAND1, DSC2, NT5DC2, ATP5MC1, ATP5PO, PCMT1, ATP5F1B, CINP, RANBP1, SRSF2, CAMLG, GATA2, PPDPF, FYRD1, IARS1, ACYP1, GSTM3, GUCY1A1, DSEL, GNAI1, HES6, BTG1, LAGE3, USP15, XRCC6, UBE2T, BEX4, PSMG1, USP54, RPS3, PCBD1, POLD2, SORD, TUBA1A, TSPO, TUBB, PRUNE2, MT-ATP6, MYL12A, TMEM258, CUTA, CD24, CCDC85B, DDX39A, RAD23B, NDUFS5, RHOC, PRKDC, AIDA, TSTD1, PHB1, HMGA1, VEGFB, PA2G4, RASSF3, RPS11, EPHX1, DEPDC1, TM7SF2, CCND1, RAN, TOMM5, UGT2B15, H2AC20, ANXA7, NUDT4, RCCD1, RRM2, BDP1, N4BP2L2, RAD51C, GSTK1, SKA2, TPT1, PLGRKT, RHOB, PSIP1, ARPC5, NUCKS1, HACD3, PDCD5, FECH, VPS35, ADSS2, SLC4A4, HSBP1, CD63, MAPKAPK2, NKX3-1, RAMP1, RPS26, PTPN11, BROX, GGCT, ITPRID2, JUN, SAP18, SLC25A3, SNRPN, RPS21, SSBP1, EIF1, RALBP1, HADHA, IGFBP5, SLC25A33, TMED3, RPLP1, CCT2, PPP1R14B, CENPE, SEC11A, MGST1, SFPQ, ETV1, PSD3, MT-CO2, NDUFA12, RUVBL1, HSPA8, SDSL, CDC42EP1, TSPAN13, H1-2, MIA3, KTN1, SCCPDH, HMGN1, ATAD2, CALM3, CCT5, MYL6, EEF1A1, HSPB1, S100P, EHF, EIF5, DYNLL1, DNAJC15, GDF15, SMC4, RAB25, NOP56, SAFB2, UQCRC1, TXNRD1, ARPC3, PGLS, SLC25A39, SQSTM1, CDK4, NIPSNAP3A, MT2A, FTL, NAXE, OAZ1, STUB1, FNDC10, SNRPA1, ENDOD1, SYT4, RPL7, GCNT1, LDHB, IGFBP2, GUK1, SNTB2, IDH1, LRRFIP1, CCDC117, EBNA1BP2, ATP5MG, MRPS34, CENPF, ZNF43, CDKN2D, MSRB2, GCSH, MPC2, OGFRL1, RPL3, ADAM15, MRPL3, PPIF, PSMD13, MT-CO3, ATIC, HNRNPA2B1, CCT3, AMD1, HDAC2, SEC11C, CMBL, GNG5, IMPACT, DNMT1, RPS28, SPINT2, NACA, EIF3H, RPL35, GOLM1, TERF1, NCOR1, MIDN, RPS23, ZBTB10, LUZP2, HMGN3, VPS13A, H3-3B, STEAP2, ZNF84, KLK3, MRPS18C, SDCBP, TAF1D, H3-3A, SERPINB6, CEBPB, FAM174A, COXFA4, TSC22D1, ERP29, TRIB3, TMEM116, UBA1, ADGRG6, C15orf61, MLF1, SELENOM, TPD52, RPS29, LTBP3, SERBP1, C1QBP, SH3GLB2, NAALADL2, ARGLU1, MESP1, RPLP2, HSP90AB1, JDP2, ZBTB16, TMEM144, CDK1, CAPZA2, GPI, ATP5MC2, NAP1L1, RPS24, MRPL18, LGALS3BP, GTF3A, FUCA2, HOMER2, PSAT1, CITED2, ADRB2, GGH, DBNDD1, TMEM147, TMSB4X, AARS1, RPS3A, ATG3, WSB1, POLR1D, EEF2, GOLGB1, PHYH, MAP1LC3B, RPS13, YBX1, H1-0, SLPI, CCNG1, COPS6, SRSF7, HEBP2, SOX4, C1orf53, CBLN2, IMPDH2, CFAP298, PSMB1, ANK3, LPP, MAB21L4, PEX2, NDUFB10, FDPS, NME1, UBE2E3, ARHGAP29, NOP58, SESN3, ABHD10, MYC, TOP2B, SLC25A37, PARP1, TAF9, ABHD2, GPX4, SNRPD1, ELF3, HOXB13, ACAT2, SLC45A3, MRPS6, ZMAT2, SDCCAG8, CKS2, ATP5F1C, CACYBP, CIRBP, KPNA2, KLK2, CEBPD, DNAJC1, AP1S1, SERF2, RIPOR2, SAT1, SLC25A6, NUDC, DSG2, ADD3, UBE2R2, TRAPPC2L, CTNNAL1, MT1G, NHP2, RPL37, PSMD2, LEO1, GOLIM4, PRDX2, DMAC1, METRN, GRINA, TTC3, ZFPM1, TFPI, PPP2R2A, SVIP, RPL28, MT1X, TMEM205, PNRC1, ST3GAL1, RAP1B, CCDC80, MICOS10, UGDH, RCN2, SNRPB, SUB1, SLC16A1, FKBP4, UFD1, KCNMA1, DDC, UGT2B11, AKR1A1, DYNLT1, UAP1, UBB, DEGS1, CCDC91, CCNB1IP1, RDH10, EIF2A, METTL26, HADHB, KRT18, HSP90AA1, TPM3, SELENOW, DHFR, GTF3C6, KMT2A, NUSAP1, SOD1, MRPL1, COX7A2, TPI1, RFK, IQGAP2, NEDD4L, QRICH2, ERGIC1, GAL, DUSP4, NDUFB2, CHCHD10, FOXA1, RPL32, PSMA7, PSMB6, RPL6, SF3B5, RPL4, MAX, CALM1, COX7B, DCTPP1, TUBA1B, OCIAD2, FOLH1, MT-ND4, SEMA3C, NETO1, C8orf82, SNX3, PRC1, PSMB3, SEPHS2, TAOK3, RPS25, XBP1, MLF2, MYO6, RPL7L1, TMEM134, TMEM50A, BLOC1S6, ZNF677, GLO1, ATP5PF, SLC39A4, COX4I1, H4C3, SMARCD3, LIMCH1, ERBB3, BAMBI, HSPE1, RPL18A, DDX1, ATXN7L3B, TXNIP, IFITM3, ACADVL, BRAF, TMEM87A, UQCRQ, VPS29, JMY, TUBB4B, NDUFB4, ANKH, IFI27L2, SLC7A11, JPT1, LGALS1, ABRACL, COPB1, MRPL41, PRELID1, MAD2L1, RBM8A, CSTB, MAP1LC3A, NDUFAF8, MRPL57, SCOC, CDC5L, ASS1, PCMTD1, KCNN2, EIF3J, TMPRSS2, BCLAF1, PAGE1, RNF41, F12, NFIB, PFDN2, IMPA2, TJP1, CHPT1, RPL22L1, NUCLEOLIN, HSPD1, PIR, ARL1, RABGGTB, TUBE1, STEAP1, EIF4EBP1, NQO1, UGT2B10, HSPA4L, NDUFS6, IRF2BP2, SLC22A3, CSNK1A1, ECHS1, FAM229B, ADAMTS1, SCAND1, NDUFB9, HMGB3, EIF4A2, PRKACB, SPATA20, CCNH, IER5L, ARFGEF3, UTRN, BEX3, TXN, EIF2AK4, FAM111B, PSMC3, ENO1, JAGN1, APRT, NDUFV1, ATP6V0E2, ATP1B1, NUPR1, NUDT14, NPDC1, DNAJB1, IFITM2, DBI, PITX1, MAP1B, MORF4L1, PRXL2A, RPL7A, ATP2B1, HMOX1, CDC40, EIF1B, NDUFA3, TRPM4, RPL5, SIRAL2, GPRC5C, GRB10, EPRS1, AURKAIP1, MT-CYB, RPS17, PPP1CA, NOP10, PEG3, PRDX1
